Paper: PMC8584829
Source: Rummagene, which extracts columns of genes from supplementary tables. Genes are given as human symbols even where the study used another organism, and not in the table's order.

Column: ijms-22-11986.nxml--Gene_Symbol
Caption: chaperones and heat shock proteins (HSP), in particular, HSP90 and HSP70 (Figure 6 and **Table 3**)  Gene ontology of DEPs associated with chaperone system48 hGET4TSC2CCT6ASSUH2HSPA8ATP1A2SNCACCT6BNR3C1ATP1A1ERN1LRP2VWFEIF2AK3STIP1
Genes (15): ATP1A1, ATP1A2, CCT6A, CCT6B, EIF2AK3, ERN1, GET4, HSPA8, LRP2, NR3C1, SNCA, SSUH2, STIP1, TSC2, VWF
